Paper: PMC9332742
Gene lists read by software from the paper's tables and supplementary files (Rummagene). Names were converted to human gene symbols, whatever the organism studied; row order is not kept.

Column: polymers-14-03021.nxml--Run
Caption: on the specified amounts of ingredients determined by the BBD; these are presented in **Table 2**  Experimental runs and the observed responses of PGZ-loaded NE formulations using BBDNSO Concentration(g)F1F2F3F4F5F6F7F8F9F10F11F12F13F14F15
Genes (10): F12 F11 F10 F9 ATP5PF F2 F3 F7 F8 F5
